Paper: PMC7133750
Gene lists read by software from the paper's tables and supplementary files (Rummagene). Names were converted to human gene symbols, whatever the organism studied; row order is not kept.

Column: MCS005066Ric.nxml--Gene
Caption: PAX3, PIK3AP1, PIK3C2G, PIK3CA, PIK3CB, PIK3CD, PIK3IP1, PIK3R1, PIK3R2, PIK3R3, PIK3R5, PIK3R6, and PTEN (**Table 2**)  DICER1, BUB1B, APC, DCC, KRAS, NF1, ALK, PAX3, PIK3AP1, PIK3C2G, PIK3CA, PIK3CB, PIK3CD, PIK3IP1, PIK3R1, PIK3R2, PIK3R3, PIK3R5, PIK3R6, and TP53 mutationsDICER1BUB1BAPCDCCKRASNF1ALKPAX3PIK3AP1PIK3C2GPIK3CAPIK3CBPIK3CDPIK3IP1PIK3R1PIK3R2PIK3R3PIK3R5PIK3R6TP53
Genes (20): PIK3R6, KRAS, ALK, PIK3CA, PIK3R5, PIK3R1, PIK3C2G, NF1, PIK3R2, PAX3, PIK3IP1, DICER1, TP53, APC, PIK3R3, BUB1B, PIK3CB, PIK3CD, DCC, PIK3AP1

Column: supp_mcs.a005066_Supplemental_Table_Legends_and_Figure_Legend.docx-0-GeneName
Caption: Supplemental Material
Genes (31): MYCBP2, VPS13B, FGFR1, ZMIZ1, COL14A1, EEF1G, ARFGEF1, SH3YL1, EEF1B2, AKAP9, SULF1, LMO7, PCM1, UBR5, COG3, ZC3H13, UGP2, STAR, POLR1D, POSTN, PTBP3, HSP90AB1, NCKAP1, ARPC2, YTHDC1, ARHGAP32, RPL13, CALM2, ABI3BP, CCNC, NIPBL

Column: supp_mcs.a005066_Supplemental_Table_Legends_and_Figure_Legend.docx-1-Gene
Caption: Supplemental Material
Genes (23): TPT1, RAB7A, PABPC1, MT-ND6, MT-ND4, RPS27, MT-ND4L, KRT13, MT-ATP6, MT-CYB, MT-ATP8, MT-CO1, EEF1A1, S100A11, MT-ND2, INS-IGF2, MT-CO3, MT-ND3, MT-ND1, MT-ND5, MT-CO2, RPS24, RPL26

Column: supp_mcs.a005066_Supplemental_Table_Legends_and_Figure_Legend.docx-5-Gene_Name
Caption: Supplemental Material
Genes (15): PIK3R3, PIK3IP1, PIK3AP1, PIK3C3, PIK3CA, PIK3R1, PIK3CB, PIK3C2G, PIK3C2A, PIK3CD, PIK3R5, PIK3R2, PIK3C2B, PIK3R6, PIK3CG
